Paper: PMC11481439
Gene lists read by software from the paper's tables and supplementary files (Rummagene). Names were converted to human gene symbols, whatever the organism studied; row order is not kept.

Column: 12014_2024_Article_9511.nxml-Table_1-Information
Genes (13): GPSM1, AUH, LNPEP, HINT1, MSTO1, SULT1A1, FDPS, PANK4, LIME1, LSP1, PDLIM4, GPX1, INPP5E

Column: 12014_2024_Article_9511.nxml-Table_2-Exposure
Genes (12): SULT1A1, GPX1, HINT1, PANK4, AUH, FDPS, GPSM1, LSP1, TYK2, INPP5E, PDLIM4, LNPEP

Column: 12014_2024_Article_9511.nxml-Table_3-Exposure
Genes (11): FDPS, GPSM1, PANK4, LNPEP, PDLIM4, BLTP1, TYK2, ADO, AUH, SULT1A1, LSP1

Column: 12014_2024_9511_MOESM1_ESM.docx-0-ID
Genes (21): GPSM1, RAB5C, MON1A, INPP5E, DLD, LNPEP, ERAP2, BLTP1, PSMG1, TYK2, GNB1, SULT1A1, GPX1, LIME1, FDX2, PDLIM4, AUH, LSP1, PUSL1, FDPS, C4B

Column: 12014_2024_9511_MOESM1_ESM.docx-1-ID
Genes (20): C4A, FDX2, ADO, INPP5E, ERAP2, MSTO1, CISD1, LIME1, PLCL1, MON1A, LNPEP, TYK2, FDPS, GPX1, UBQLN4, C4B, HINT1, SULT1A1, PDLIM4, BLTP1

Column: 12014_2024_9511_MOESM1_ESM.docx-2-ID
Genes (15): NQO1, PNKD, ICA1, LSP1, INPP5E, DLD, HLA-DRB1, BLTP1, MON1A, PUSL1, TYK2, LIME1, PANK4, GPX1, AUH

Column: 12014_2024_9511_MOESM1_ESM.docx-3-ID
Genes (40): PPP1R14B, NFATC2IP, ADCY3, STMN3, C3orf62, YY1AP1, DLD, SH2B1, SULT1A1, MST1, FADS1, UBE2L3, IL18R1, FEN1, IPMK, PARK7, CCDC88B, DALRD3, TUFM, RNF123, BLTP1, DAP3, FDPS, ADCY7, INPP5E, ORMDL3, NAGLU, ERAP2, IL1R1, ADO, ARFRP1, CD6, SLC39A11, OTUD3, GPX1, SNAPC4, PNMT, ATG16L1, SCAMP3, RBM6
